Gene lists read by software from the paper's tables and supplementary files (Rummagene). Names were converted to human gene symbols, whatever the organism studied; row order is not kept.

Genes (5): C12orf57, SUPT20H, C5, C2, C4A
Column: Table1.xlsx-Controls-Age_year_median

Paper: PMC12043712
